Paper: PMC3145161
Source: Rummagene, which extracts columns of genes from supplementary tables. Genes are given as human symbols even where the study used another organism, and not in the table's order.

Column: main.nxml--Gene_name
Caption: to different groups according to their functional properties and plausible role in the pathophysiology (**Table 2**)  Predominant functional candidate genes studied in pre-eclampsiaFactor V LeidenMTHFRF2SERPINE1GPIIIAEndothelial nitric oxide synthase 3VEGFR1VEGFAngiotensinogenACEApolipoprotein EEPHXGSTTumor necrosis factor αIL10
Genes (8): ACE, EPHX1, F2, FLT1, IL10, MTHFR, SERPINE1, VEGFA
